Paper: PMC6345957
Source: Rummagene, which extracts columns of genes from supplementary tables. Genes are given as human symbols even where the study used another organism, and not in the table's order.

Column: 41598_2018_Article_36624.nxml--Gene_Name
Caption: first components of the PCA explained 94.4% of total variance, and the PC1 (explaining 85.**2**)  Differentially abundant Sus scrofa proteins with a fold change (FC) ≥ 1.50 between frozen-thawed boar spermatozoa from the rich ejaculate fraction and the entire ejaculateAKAP4FSIP2IQCNPN-1VDAC2C1orf56HSP90B1 GRP94 TRA1DPP4FSCN3PDCD6IPAQN-1grp-58FAM205ASDCBPRSPH6APSP-IOAZ3TMEM89IQCF5PRSS8SPESP1LRRCC1CD63IQGAP2CFD
Genes (21): IQCF5, SDCBP, OAZ3, PRSS8, LRRCC1, FSIP2, IQCN, SPATA31F1, DPP4, CFD, VDAC2, FSCN3, SERPINE2, SPESP1, PDCD6IP, TMEM89, C1orf56, CD63, AKAP4, IQGAP2, RSPH6A

Column: 41598_2018_36624_MOESM1_ESM.xlsx-Table_S3-Gene_names
Caption: name, species, % of sequence coverage and matched peptides, is provided in Supplementary Table **S1**  Dataset 1
Genes (28): MS4A14, LUZP2, MAN2B2, FSCN3, TMPRSS2, DPP4, AKAP3, CD63, AKAP4, PDCD6IP, CEP70, TCP1, ACSS1, SPATA31F1, VDAC2, PRSS8, C1orf56, RSPH6A, SDCBP, SPESP1, IQCF5, IQGAP2, CFD, OAZ3, LRRCC1, FSIP2, TMEM89, SERPINE2

Column: 41598_2018_36624_MOESM1_ESM.xlsx-Table_S4-Gene_names
Caption: name, species, % of sequence coverage and matched peptides, is provided in Supplementary Table **S1**  Dataset 1
Genes (218): PDHB, CFAP161, HSPA13, CCIN, TCP1, ACTL7A, PLA2G6, ATP5PO, ACTRT2, SPESP1, RSPH1, FTH1, SERPINE2, CA2, IDH3B, ABHD10, SYPL1, PLOD1, CDC14B, CEACAM1, C1orf56, UBXN6, NDUFS3, CFD, CARS2, CHDH, OAZ3, LDHAL6B, MCCC2, TEKTIP1, ACOT4, EGF, MLF1, VRK3, ANPEP, SPATA31F1, MAN2C1, DNAH1, SCO2, SUCLG2, PRSS37, LYPD4, CLMN, FN1, LUZP2, ACADVL, TPP1, CIMIP2C, DHRS4, CCT4, DLAT, CCT2, ACADM, PRSS54, SCAMP2, NDUFA10, HSPA9, AK7, NDUFS1, DEFB129, GK2, GPT, ACTRT3, HIP1, COX7A2, CABYR, SEPTIN3, NDUFV1, CPOX, MS4A14, OGDH, PROS1, STXBP2, SAMM50, ZPBP, GARIN3, LONP1, P4HB, HBB, RSPH9, THBS1, ZAN, DNAJB13, TEKT3, ACADL, IQGAP2, CLIC1, GLB1, PDCD6IP, CLU, SPATA32, ATP5F1C, SPATA19, DNAJA4, CPT2, UQCRC2, GAPDHS, ACSS1, HMGCL, PRDX5, RSPH6A, ACSL6, IMPA1, SYNGR4, EFHC2, GSTK1, MAOA, RANGRF, TOMM34, COX5B, FSCB, CCT5, COL18A1, ACAD9, SPATA31H1, MDH2, TEX101, KRT4, BSG, LMAN1, AKAP3, UQCRC1, ACTL7B, SPATA18, TFAM, TPPP2, PDHA1, QSOX1, HSDL2, GGT1, SPACA1, PDPR, TMPRSS2, SDHA, CD63, GSTM3, DNAH8, ETFDH, ACTL9, DPY19L2, CCT6A, GPD2, SDCBP, FSIP2, IL4I1, ALPL, CYLC2, ECHS1, AKAP4, MCCC1, TEKT5, ALDH1A1, NHERF1, GSR, SPMIP6, MUC5B, GARIN2, PRR30, LCN8, PRSS8, GOT2, GGH, SPATA3, LIPE, CFAP58, NDUFS6, UBQLNL, ACADS, LDHA, THNSL1, CPE, ZG16B, DUSP21, CHCHD3, SCCPDH, ACE, HSPB9, NUP155, CAPZA3, CCT3, GANAB, FCGBP, ACR, CEP70, NDUFA9, ADA, VAT1, ENO1, VPS26B, HEXB, GAS6, ACLY, ALDH2, MDH1, RAB2B, NPC2, GP2, SPATA20, ALDH6A1, SQOR, IQCF5, DPP4, APOA1, ALB, FTMT, SPATA31D1, ETFB, PARK7, TPI1, CCDC136, VAPA, PRDX4, PHB2, MROH2B, PRKAR2A, C6orf163, OS9, ACO2

Column: 41598_2018_36624_MOESM1_ESM.xlsx-Table_S5-Unnamed_6
Caption: name, species, % of sequence coverage and matched peptides, is provided in Supplementary Table **S1**  Dataset 1
Genes (156): SPATA31F1, FTMT, PRR30, CFAP58, DPP4, RSPH1, AKAP3, CLMN, EGF, MCCC1, QSOX1, EFHC2, TPP1, TCP1, FN1, CA2, ACADL, HMGCL, HEXB, ACR, GLB1, DNAH1, PDPR, HSDL2, CPE, IQCF5, PDCD6IP, TEKT5, LONP1, OGDH, CFD, CCIN, CCT4, ACLY, COL18A1, DNAJB13, CCT3, TPPP2, ACE, UBXN6, LIPE, IMPA1, SPATA20, SEPTIN3, CLU, ACSS1, AKAP4, C1orf56, NHERF1, ADA, ENO1, SPATA19, ACTL7A, CCDC136, CEACAM1, APOA1, FCGBP, GP2, CIMIP2C, SDCBP, PARK7, SPESP1, CABYR, MLF1, STXBP2, UBQLNL, RANGRF, CDC14B, FSCB, GANAB, GAS6, ANPEP, THBS1, CCT2, MDH1, PRDX5, RAB2B, HSPA13, LDHAL6B, HIP1, BSG, GSTM3, ACTRT2, PRKAR2A, SCAMP2, HBB, ACSL6, FSIP2, SYNGR4, THNSL1, GK2, ACAD9, SDHA, ETFDH, VAT1, LDHA, NDUFS3, DEFB129, AK7, CEP70, KRT4, PRDX4, CYLC2, RSPH6A, HSPB9, TFAM, CD63, GARIN2, OAZ3, SERPINE2, LMAN1, ALPL, ZG16B, CPOX, PROS1, ALDH6A1, CCT6A, GAPDHS, PLOD1, TOMM34, VAPA, ALB, IQGAP2, LCN8, NDUFA9, OS9, ACOT4, CAPZA3, GGT1, SPATA3, DNAH8, SPATA32, CFAP161, CARS2, DHRS4, GARIN3, TMPRSS2, PLA2G6, MUC5B, ALDH2, CHCHD3, TPI1, DPY19L2, PRSS8, CCT5, NDUFA10, SAMM50, P4HB, GPT, VRK3, NUP155, DUSP21, C6orf163, CLIC1, SCO2, SPATA31H1
